Source: Rummagene, which extracts columns of genes from supplementary tables. Genes are given as human symbols even where the study used another organism, and not in the table's order.

Genes (384): ABHD17C ACAD8 ACAT2 ACIN1 ACLY ACOX1 ADCY7 ADORA2B AIP AKT1 ANKRD33B ANKRD9 AP1G1 APC APEH ARMC10 ASB2 ASB7 ATF2 ATP1B3 ATP6V1C1 AURKA AZIN1 B3GNT5 BATF3 BAX BCL9L BICD2 BICRAL BID BIRC3 BLOC1S6 BORCS5 BRAF BRD8 BTN3A2 C1orf162 CAMK1G CARD8 CCDC93 CCL20 CCM2L CCSAP CD300LF CDADC1 CDK16 CDK5R1 CEP192 CHCHD1 CHCHD5 CHKA CIPC CLIC4 CLPP CMTM7 CNOT2 CNOT3 CNOT8 COPS5 COQ9 CPEB3 CREB3 CTH CTNNBL1 CTU2 CXCL2 CYLD CYTH3 DALRD3 DCAF6 DCUN1D2 DCUN1D3 DDX21 DEF6 DENND4A DFFB DGCR2 DHCR7 DHTKD1 DHX36 DIP2B DIPK2A DNAAF1 DOT1L DR1 DUSP16 DUSP2 DUSP5 DYNLT3 ECD EGR3 EHD1 EHD4 EIF3I EIF4A1 ELAVL1 ELL2 ELMOD2 EMD ENKD1 EPM2AIP1 ERCC5 EXOC1 EXOSC4 FAM110A FAM120B FAM193A FAM219A FAM53B FBXO34 FBXW7 FCHO1 FES FGD4 FGFR1OP2 FKBP2 FNTB FOSL1 FRMD4B FUNDC2 FUT4 GABPA GARRE1 GINS4 GJB2 GK GK5 GMCL1 GMCL2 GNB4 GNL2 GNPTAB GPAT4 GPATCH2L GPN1 GPR18 GPR35 GPR65 GPR84 GRAMD1C GTF3C6 GTPBP1 HAUS3 HES4 HIC1 HIVEP1 HMGN4 HPS5 HS3ST3B1 HSP90AB1 HSPA13 ICAM1 IER5 IL1A INKA2 IRF2 ISCA1 IWS1 JOSD1 KANSL1L KCNH2 KCTD18 KIF2A LACC1 LACTB LAMB3 LATS1 LCLAT1 LDLR LGALSL LIMS1 LMO4 LOXL1 LRRC41 LRRC57 LYPD3 MAMLD1 MAP2K3 MAP3K14 MAP3K8 MAP7 MAPKAPK2 MAPKAPK5 MCM9 MCU MED23 MEI1 METTL23 MFAP3L MFF MFSD2A MIS18A MKLN1 MLH1 MLXIP MORF4L2 MRFAP1L1 MRPL14 MRPS24 MTERF2 MTFMT MTHFD2 MTURN MVB12A MVD MYO18A NAP1L5 NBN NCOA3 NEK1 NFKB1 NFKB2 NFKBIA NFKBID NINJ1 NIPSNAP3A NMNAT1 NMT1 NR4A3 NRIP3 NTMT1 NXT1 OLR1 ORC4 OXSR1 P2RY8 PAPSS2 PBLD PCGF5 PEX6 PHF2 PHIP PHLDA2 PIK3R5 PIM2 PISD PIWIL4 PKD2 PKIG PLAGL2 PLAUR PLK2 PNP PNPLA1 POLR1F POLR3E PPIB PPM1M PPP1R10 PPP1R9B PRC1 PRNP PRP4K PRR7 PSEN1 PSMA6 PTPN7 PTX3 PWWP2A RAB6A RAMACL RANBP2 RBBP8 RBBP9 RCBTB2 RCSD1 REL RELA RELB RFX5 RGCC RGS1 RHOH RIF1 RILPL2 RIOK1 RIPK2 RMI1 RNF113A RNF168 RPA3 RPS6KC1 RRAGA RRM1 SC5D SCRN3 SEC23B SEC24A SEC31A SELENOK SEMA4B SENP7 SERPINB8 SETDB1 SGPP2 SH2D3A SLC11A2 SLC22A15 SLC25A11 SLC35B3 SLC39A8 SLC40A1 SLC43A3 SLC5A6 SLC61A1 SLC7A5 SLC9A6 SMIM8 SMPD2 SNAPC1 SPAG4 SPATA2L SPHK1 SPIDR SPRED2 SPSB2 SPTLC2 STARD4 STRAP STRN STRN3 STX4 STX7 SUDS3 SUOX SUPT16H SYAP1 TAF13 TBC1D17 TFCP2 THAP9 TICAM1 TIPARP TJAP1 TLCD3A TMCO6 TMEM11 TMEM185A TMEM41B TMEM52B TMEM70 TNF TNFAIP3 TNFAIP6 TNFRSF10A TNFSF8 TNIP1 TOM1 TOMM40L TP53BP1 TPK1 TRAF1 TRAPPC2 TRIM39 TRIM52 TRMT1L TTC19 TTPAL TXNDC11 UBE3B UBE3C UBR7 UMAD1 USP21 USP25 USP47 VILL VPS26B WBP4 WDFY1 ZBTB21 ZBTB37 ZC3H12A ZNF101 ZNF106 ZNF250 ZNF277 ZNF329 ZNF331 ZNF33A ZNF468 ZNF518A ZNF668 ZNF844
Column: 41598_2019_51597_MOESM2_ESM.xlsx-profile_45_and_4gene-id
Caption: identified temporal gene expression profiles using STEM. Within the 50 model profiles, we identified 1**2**  Supplementary Dataset 2

Paper: PMC6805912
